Paper: PMC11360764
Source: Rummagene, which extracts columns of genes from supplementary tables. Genes are given as human symbols even where the study used another organism, and not in the table's order.

Column: pharmaceuticals-17-01066.nxml-Table_2-Primer
Genes (9): ALOX15, CAT, FPR2, GPR32, IL10, IL6, PTGS1, SOD2, TNF
